Paper: PMC7810267
Source: Rummagene, which extracts columns of genes from supplementary tables. Genes are given as human symbols even where the study used another organism, and not in the table's order.

Column: jadpro-11-863.nxml--Gene_in_alphabetical_order
Caption: cancer genes now available for clinical genetic testing and numerous laboratories performing genetic testing. **Table 3**  Genes Associated With Increased Risk of Breast Cancer (Not All Inclusive)ATMBARD1BRCA1/2BRIP1CDH1CHEK2MRE11AMSH6NBNNF1PALB2PMS1/2PTENRAD51DSTK11TP53
Genes (14): CHEK2, NBN, BARD1, RAD51D, PALB2, NF1, PTEN, TP53, STK11, CDH1, MSH6, ATM, MRE11, BRIP1
